Paper: PMC11552499
Source: Rummagene, which extracts columns of genes from supplementary tables. Genes are given as human symbols even where the study used another organism, and not in the table's order.

Column: dmm-17-050528-s1.pdf-3-Unnamed_0; dmm-17-050528-s1.pdf-5-Unnamed_0; dmm-17-050528-s1.pdf-7-Unnamed_0
Genes (22): LIF, IL4, IL17A, IL10, CXCL9, CXCL1, IL5, IL15, IL13, CCL3, CCL4, CCL2, IL6, CXCL10, IL9, VEGFA, CCL5, IL3, CXCL2, IL2, CXCL5, IL7

Column: dmm-17-050528-s1.pdf-4-EPO; dmm-17-050528-s1.pdf-6-EPO; dmm-17-050528-s1.pdf-8-EPO
Genes (7): TIMP1, CCL19, CCL20, CX3CL1, CCL17, IL11, CCL22

Column: dmm-17-050528-s1.pdf-9-Unnamed_0
Genes (12): CXCL1, IL4, IL6, IL13, CXCL5, CCL2, IL10, IL17A, IL7, IL5, CXCL2, IL2
